Paper: PMC13784266
Source: Rummagene, which extracts columns of genes from supplementary tables. Genes are given as human symbols even where the study used another organism, and not in the table's order.

Column: crc-26-0326_supplementary_table_s2_suppst2.xlsx-Supplementary_Table_S2-Unnamed_8
Genes (235): TXNL4A YKT6 NUCB2 PCYT2 GALE PGM1 SLC16A12 YIPF4 CYP51A1 SURF6 ACSS1 TJP3 DENND3 RAB5IF TMEM167A BHLHA15 FOLR1 SEC14L1 LTF SEMA3C MFGE8 PEX16 PGM3 GLIPR2 CREB3L1 ANGPTL4 LSS AQP3 ACSS2 SQSTM1 MUC1 NUS1 MBOAT1 AMOT GIPC1 CYB5A MAML2 TMEM256 EIF4EBP1 FABP3 LYZ FAM20C SLC52A2 TLE3 CLINT1 PSMC2 S100A9 ZNF568 GPAT4 SMARCC2 AK1 ZNF703 KCNJ2 ACSL1 LUC7L3 MTX1 MPC1 HSPA1A CYB561D2 SCNN1B CD24 SLC39A8 RAB18 OSTC SLC34A2 RAB11FIP5 SIL1 ELF5 C1QTNF1 EPS15L1 CANT1 MCEE SLC39A7 RERG OSBPL2 SLC4A7 OR1C1 LARGE2 SLC38A3 TUBB6 KCTD1 WBP2 TGFBR2 RRBP1 LPL CSN3 SLC25A1 B4GALT1 CHD2 CRYL1 AGPS TPMT SLC16A1 DUSP23 SH3BP5 KHDRBS3 STX3 TLE2 IVNS1ABP PPIC LMAN1 LALBA MCFD2 OSTF1 BOC CSN1S1 CD14 USP46 CALB2 MEST CHRDL2 GCNT1 RALGDS CHSY1 AMOTL1 MRPL18 ARHGEF26 TMBIM4 DGAT1 LPCAT1 CBS FASN ELL2 SLC17A5 STK40 NPDC1 PDZK1IP1 ADCY3 SRPRA CSN2 PLAT AK4 PIGP NEK9 NCOR2 FAM3C SLC37A1 CHPF HAPLN3 FTH1 RCHY1 HIBADH BCL2 SPP1 SH3BP4 TSPAN3 SGK1 ARL6IP5 RASSF2 CNDP2 SLC41A1 SMARCD3 ARPP19 MAGED1 TSC22D3 NAMPT SOSTDC1 NACC1 DGKD RHOU G0S2 MPC2 NUPR1 FHOD1 ARHGAP18 ZFP36L1 MAPK13 POLR2J2 CMTM6 UAP1 FAM107B CXCL2 NANS SACK1F FOXP1 SPTSSA STAT5A CD320 SOS2 PLIN3 CD44 IL33 DHRS7 CTIF SERINC2 SLC2A9 ALDH1A3 EGLN1 TTC39B CD36 P4HB LRG1 PRPS2 GFPT1 DNAJB6 BTN1A1 SREBF1 SEC63 ELOVL1 GPRC5B ITGB5 PLIN2 EGFR SERTAD2 AKR1A1 RAB7B PDZD2 GABBR1 NBEAL2 ORAI1 UGP2 SEC16B MPZL1 EBP RPS19BP1 ELOB CLU ACLY TMEM120A CHKB COBLL1 S100A1 SLC2A1 TNFRSF11B CITED2 AP3S1 DAP TBX3 SCYL2 AIF1L CEL RAPGEF2 XDH TBC1D8 GFUS

Column: crc-26-0326_supplementary_table_s3_suppst3.xlsx-Supplementary_Table_S3-Supplementary_Table_S3_Custom_profile_matrix_used_for_SpatialDecon_cell_type_deconvolution
Genes (1046): TIGIT NCR3 ANGPTL4 HLA-DQB1 IL21R MFAP5 MAGEH1 SLC37A2 IGLL5 PRELP HSPA6 SLFN5 STXBP2 XBP1 APOBEC3G BTNL9 FBLN2 C5AR1 SERPINE1 PTN CD79A DUSP2 TLR7 HPGDS IL1B XCL1 RASD1 PLAT SPN LILRA4 LCK CD36 HCK CCR6 MCAM PFN1 DOCK9 RPL18 SDS MX2 ZC3H12D SH2D1A CD74 ANPEP RGCC PNP APOBEC3H TMEM156 EFHD2 IFITM3 MUCL1 CDH5 CHKA CTLA4 ZEB1 TOP2A RGS13 OLR1 PLA2G7 CRYBB1 ALOX5AP TIMP3 BNC2 ARL6IP5 ALDH1A1 OAS2 KRT5 OTOA PCDH12 RPLP2 SOCS2 PLIN2 SFRP4 FCGR3A COL12A1 APOL3 CD244 TSHZ2 TMTC1 PCNA STMN1 MMP7 VNN1 CACNA2D3 PDK4 MS4A4A GPX3 FIBIN CCDC102B ZBED2 APLNR VCAN ROR2 GABARAPL1 LY6E INPP4B CD69 TUBB SFRP2 KRT8 TSPYL2 SCML4 TNFAIP3 BCAM CD40 P2RY14 SPRY1 FAM177B FCRL6 RGS5 ITGB1 ALCAM EGR3 TNS2 ARID5B KLK1 LRRN3 COL1A1 AHNAK GZMM PTPN13 CPM ACTB TFPI FPR2 EBF1 SERPINF1 TNXB IFI44L CTSC DAPP1 IDO1 MS4A6A DNAJC5B CD163 PDPN ITGB4 NR4A3 CD40LG ADIRF EREG GASK1B TMIGD2 ODC1 CTSW ZFP36 CEBPB NAALADL1 IL1RN FBLN5 VPREB3 CORO1A CSF1 HMGB1 PTGDR CTNNA1 FSCN1 TXN LDHB NR4A2 BCL6 FLT1 NTRK2 ATM ZBP1 ISG15 COLEC12 PTTG1 CDK1 COL1A2 THBS1 CD37 CCR7 IRF8 PPP1R15A LTB CD52 MAFB MZB1 C1QB HLA-DRB1 CLEC7A TMEM176B ALOX5 BCL11A CHST15 DCHS1 BRCA2 STAT1 TIMP1 CHI3L1 SPARCL1 CD180 HSPA5 KLF2 EIF2AK2 CD3E EEF1A1 HCST SPP1 SERPINH1 HIC1 KYNU S100A12 PLAC8 XCL2 FN1 RPS13 SEL1L3 ADGRF5 BTG1 KLRK1 PPA1 IL21 TNFSF14 LILRB1 S100A9 MT1X DNAJB1 LRG1 HSPA1A S100A10 TNC HEY1 SERPINA1 DNAAF1 FLI1 FASN UGP2 HSP90AB1 RNF213 CLU C3 GADD45A ERN1 SYTL3 SIT1 CLEC4A TRAT1 CCN1 A2M COL8A2 TPM1 MS4A14 RASGRP2 COL5A3 IKZF2 LTF PECAM1 ADAM12 TCL1A KLF6 GFI1 FOSL1 GSTM3 RPLP0 PNPLA2 CD48 GPR65 CXCL9 CCL18 LYVE1 CXCL3 MGST1 RSAD2 PDZRN3 IL4I1 TNFRSF11A KRT10 SLC2A3 SPOCK2 ATP1B3 MEDAG DUT GPBAR1 CXCL14 NR4A1 PROCR S1PR3 BATF3 CYP27A1 IL2RA CEBPD HGF RPS10 GPR18 TLR8 C1orf54 NUB1 CDA CD28 CD6 OSM CXCR3 ZBTB16 BIRC5 IL15 LEF1 HAVCR2 RPS17 SNAI1 EBI3 SAT1 FAM177A1 GSTK1 ITGAX CD8A LDB2 COL3A1 LY9 CHURC1 THBD HLA-DOB ETFA C1QA TBC1D4 CD300C IL16 MAL CD209 CD247 ENTPD1 TMEM150B CD24 IRF7 SH2D1B CD84 PLAC9 GPR68 SGK1 NOTCH1 PDGFB SSPN ARHGAP10 PDCD1 GJA4 TREM1 MX1 TGFB1 SFRP1 CADM1 IL34 CXCL2 CD55 LYN CD200 JUND INPP5F SRPX EEF1B2 RNASE6 LILRA2 KDM6B GFPT2 MARCKSL1 PGAP1 JAG1 CD300A C1QC RPL13A HLA-E CD9 ADAMTS1 SOCS3 PALMD PLCG2 LOX BLK FOSB SPON2 CD83 CXCL10 DDX21 IGFBP5 MYD88 DLL4 MXRA5 CPVL MARCO CAST DUSP5 S100B NUDT9 IGSF6 FCRL2 FGF7 TPPP3 REL SNX3 UBE2C NELL2 RPL18A PARP8 NT5E ADORA3 IRAG2 AQP9 IFNG CD82 TSPAN18 RPS12 CCRL2 CCL5 MED24 PTK2 KCNA3 FCRL3 NFKBIA MKI67 PPP1R14B ITGA5 FCGBP CRYAB MT1M LST1 TNFRSF9 TGFBR2 ALDH6A1 GNA13 PNOC DPEP2 CSF3R C1S PLOD2 CD86 DKK3 GGT5 CD3D FPR1 CPNE3 ADM ITGA1 CD93 GBP1 ALDH2 KLRC1 STAP1 CPNE1 SESN3 SLC15A3 KLRC2 TRAF3IP3 CCL20 EPCAM ALDH1A3 CX3CL1 PTPRC IL18RAP MMRN2 BMI1 KRT86 OAS1 ZNF683 IL1R1 PDGFRB OASL GOLM1 ALPL SP140 EGFR NRP2 N4BP2L2 PRKX MERTK SAMD3 GIMAP5 CD72 LPL PGK1 COL4A2 ICAM2 CFD TM4SF18 ALDH1B1 ITGAM ITGA4 CD7 IL32 TYROBP HLA-DPB1 NRP1 NOTCH4 EDNRA PCSK5 POU2AF1 PRDM1 NFKB1 SORL1 CHI3L2 MEOX1 ITGB2 RPS8 GZMB CCL13 CENPF OSCAR SLPI NRG1 EGR1 TBXAS1 IER2 AIF1 COL8A1 TCF4 KRT19 CD4 VNN2 GZMA KIN H1-2 RPLP1 METRNL DPYSL3 NID1 LITAF STAT2 IL7R FCER1G BST2 IFIT2 ZNF385D EGR2 CD248 MYADM LAIR1 FURIN CD33 LRRC32 POSTN CCN2 MYLK CCR4 SERPINE2 RAB9A MYH11 LYZ COL6A2 ZBTB32 LGALS3 CD81 TNFRSF25 PTGER4 ETS1 LTC4S CLEC4E RPS6 JAK1 JCHAIN BSG TNFRSF13B COL5A1 C1GALT1C1 ADAM28 KRT81 CRIP1 DUSP1 SCARF1 LAT HSPA1B RRAD CD276 CSTB TIE1 MEFV SIRPG FCRLA CTHRC1 KLRB1 TPST2 IRF4 NOD2 ACKR1 ADAMTS5 HMGB2 FCN1 IFIT1 STAT5B TWIST1 ITGA6 PDGFRA CXCL11 SLAMF8 TLR2 DERL3 STAB1 LIPA SIGLEC1 GSN BCL2A1 NUSAP1 SESN1 KCTD12 RTN1 CTSD P2RY13 CH25H ATP8B4 CMKLR1 ZEB2 THSD7A GPR25 RBP7 SOX9 GNG11 PATL2 SVEP1 PLXDC1 EDNRB ROBO4 ERG CD19 FCGR3B IFIH1 TPRG1 FCER2 CD8B VSIG4 CYBB AR SDC1 MYL9 MYLIP CKS1B KIR2DL4 KDR TYMP ITGB7 CTSK CD34 PDCD1LG2 RPL36A ATP10D SPARC IL2RB IL12RB2 IFITM2 RNASE1 EZH2 TPM2 PTGER2 STEAP4 PARP14 EDN1 FREM1 FLOT2 GIMAP7 CD68 CD80 CMSS1 LDLRAD4 MYCT1 PLXDC2 HLA-DRA RAB11FIP1 POU2F2 GLIPR1 IFIT3 IL6ST RAMP1 TLR1 CXCR4 CFP PMAIP1 TBX21 VMO1 ACAP1 CREM GPCPD1 IFI6 BATF GNLY PTPRB CCL19 DDIT4 CD2 TRPS1 LAPTM5 DPP4 SAMD9L GPR171 PTP4A1 LILRB5 TMSB4X VEGFA S100A4 C11orf96 GRAP2 GADD45B CCL2 ZNF331 ADH1B ANXA1 PLA1A CFH FBN1 SERPINB1 CST3 CD70 EMP1 CYTL1 ZFP36L1 RPL31 SAMSN1 PTGDS CLDN5 FABP4 AREG CD14 PLTP GATA3 NR3C1 THEMIS CD59 KRT15 LYST FGFBP2 TUBA1B LEPR BCAS2 STOM CX3CR1 MSC FTH1 HMGN2 TWIST2 CALCRL CD38 RUNX3 RSPO3 MMP2 CAMK1D TNFSF13B G0S2 COL6A3 MAP4K1 TTN PODN CCL4 RCAN2 CCL4L2 CD5 INHBA SNAI2 RAMP3 CD27 SKAP1 CLEC2B RPL13 DUSP4 CD44 GCLM ANGPTL1 LILRB2 SCARA5 PTGS2 ENG HPGD KLRD1 IGFBP3 ADAMDEC1 SLC3A2 F13A1 TJP1 CXCR5 IFI27 LILRA5 ODF2L MRC1 CNKSR3 H4C3 NCF2 KDM1A HERPUD1 CD3G AQP1 H2AZ1 LTA MS4A1 PRSS23 ASPN MT1G KRT18 SRPX2 PXDN TSC22D3 COL15A1 CD300E GZMK ITM2C PMP22 TNFRSF18 IL3RA SOX4 FCRL5 CCL23 CARD16 KLF4 RGS16 IL10 SLC25A4 DPT C2 EOMES FKBP11 IGFBP2 SSR4 GIMAP6 IER3 LAG3 RASGRP3 KRT17 SULF2 AXL CLECL1 ITGAL WDFY4 MARCKS LILRA1 BST1 FAP TNFRSF17 TSPAN13 CCR2 PDGFD RORA DTHD1 CLEC5A AIM2 SETMAR KRT7 CD274 CLIC3 PPP2R2B BCAT1 PTGIR TNN LGMN MAN1A1 LUM KLRG1 RPL23 CXCL13 CLIC2 TLR4 RIC8A BTLA ICAM1 PID1 SLC1A3 RPL29 CCL8 JAKMIP1 PTPRCAP BIRC3 CXCL12 ADRB2 TMEM176A LAYN FASLG NFKBID ST8SIA1 ANKRD28 OLFML2B ARSG P2RX1 TUBA4A TREM2 AKR1A1 IRF9 NOS3 NKG7 PLVAP KLRC3 CAPG FABP5 ASGR2 UBASH3A THY1 IGF1 FOXP3 HLA-DRB5 MSR1 AUTS2 P2RY10 CAV1 NLRP3 YWHAH PRF1 ID2 MS4A7 CHMP1B SOX18 CALM1 HLA-DQA2 ICOS MNDA SRGN VIM FEZ1 KRT14 CNST LAIR2 HAPLN3 TYMS MCTP2 GSTM5 CD1D TNFSF10 C3AR1 SOD2 KLRF1 S100A8 RNASE2 CXCL1 CYP1B1 APOC1 APOE LGALS2 TAC1 ECM1 EIF4A3 MMP11 ACTA2 SMCHD1 BRCA1 FCGR2B ZAP70 TNFRSF4 CCL3 CXCR6 LMNA CCDC57 SPIB TXK AKAP12 EZR COTL1 COL5A2 HK3 TNFAIP6 CD79B BANK1 ICAM4 CRTAM PI16 FBN2 KCNMB1 LAMA2 FCRL1 FPR3 NOSIP GPNMB CLEC10A CD96 GPR183 TAGLN CRABP2 ACTG2 LAMP3 APOD DCN MYC CST7 CMC1 IFI44 JSRP1 IL6 GEM NCR1 SYTL2 CPNE5 SCGB2A2 ASPM ACP5 PLPP1 EMCN TGM2 GPC3 SLCO2B1 MMP9 THBS2 CPXM1 PAX5 C12orf75 XAF1 PTGER3 MSN MAF ITK TLR10 HLA-DQA1 MXRA8 VCAM1 CLEC14A CDH11 CCR8 TNIP3 CCR5 SH3BGRL3 LY86 FOS B3GNT2 RASGRP1 COL4A1 SEMA6A CDKN1C SELL ABCB1 SERPING1 HLA-DPA1 SLAMF6 RPL27A YBX3 DLK1 NOPCHAP1 CYYR1 CSF1R FOLR2 RGS2 RTKN2 APOBEC3A HSP90B1 WNT2 SLC41A1 AP3M2 HMOX1 UBD IL18R1 LIPE SLAMF1 CCDC50 SLA2 IL1R2 GK5 SMC4 RND3 VWF RGS1 CXCL8 CD1C TNFSF15 JUN TACSTD2 PRDX4 GZMH PLD4

Column: crc-26-0326_supplementary_table_s4_suppst4.xlsx-Supplementary_Table_S4-Unnamed_8
Genes (56): BTN1A1 NR2C2 GPAT4 SREBF1 ATP2B1 ANGPTL4 ALDH1A3 CD44 MUC1 HEBP1 GIPC1 LTF PLIN3 RAPGEF2 SLC34A2 CEL RBM26 CLDN8 MEST EPS15L1 FABP3 IDS AIF1L CXCL2 LUC7L3 SEC16B BCL2 CLDN7 CSN2 SH3KBP1 CMTM3 STAT6 SOSTDC1 LALBA XDH MFGE8 CSN3 CREB3L1 NPDC1 ELF5 VCAM1 SLC37A1 FASN SPP1 CLSTN3 ACSL1 PLIN2 CSN1S1 CYB5A MED28 GPRC5B CGGBP1 DDAH1 S100A1 B4GALT1 LPL

Column: crc-26-0326_supplementary_table_s5_suppst5.xlsx-Supplementary_Table_S5-Unnamed_5
Genes (20): ANKIB1 CD36 IKBKB DLEC1 S1PR1 AEBP1 CDK4 SAXO4 ITGA3 KLF2 ARHGEF9 GLYCTK CHI3L2 CNKSR1 FXYD7 PPP1R12B CCR7 LRRC69 SLC29A4 CA9

Column: crc-26-0326_supplementary_table_s7_suppst7.xlsx-Supplementary_Table_S7-Unnamed_1
Genes (80): HMGB1 SP140L TBC1D24 ARHGAP9 SLTM NONO RIPK3 FUCA1 CTSS RBPJ LGALS1 CD8A CD48 PURB NGLY1 ATXN7L3 LSG1 PSMA1 ICAM2 ARHGEF1 SASH3 AP1B1 NPL H1-2 HINFP WDR36 RNF31 RASSF2 LDHB BRD4 RELL2 ZNF276 HIGD1A CLPP SLAMF7 TAPBP MPEG1 NELL2 NPFFR1 TBC1D22A YBX1 NLRP1 NFXL1 GYG1 TOX RARRES1 MPDU1 RBBP6 SEL1L3 HPS1 GPATCH11 DNAH17 UBE2D2 EIF4E ADPRH MAPRE1 RUNX2 MFSD6 TRMT2B NDUFAF7 SLFN5 CCNQ TRIM8 HSPA1B H1-4 ATPSCKMT RAP1A JAK1 SFXN4 C3 LSM12 SLC35E3 ATP6V0D1 JAK3 ANTXR1 CRLF3 DEF6 RDH11 LMF1 CT47A10

Column: crc-26-0326_supplementary_table_s7_suppst7.xlsx-Supplementary_Table_S7-Unnamed_2
Genes (192): EFHC1 MAGED1 SHCBP1 WAS TPCN1 WNT5B KCTD21 TGM2 NAPRT BRAF NCF2 STK11IP SPARC CD5 CLEC16A TYK2 RTCB SFI1 SNX3 LILRB4 WIPF3 ENO2 PNPLA6 NMT2 TMEM33 DOCK5 REX1BD C12orf75 SNCA TEAD1 GRIPAP1 SAP18 ZFP41 SPATS2L SLC4A1AP STX4 MIB2 ANAPC7 PFKFB4 JMJD6 ECHDC1 CDKN2D PPP2R5C BIRC6 RABEP2 RAB5C RNF225 CTSS FBRS RAB31 RNASE6 PMS2 HDAC6 SH3PXD2A GAL3ST4 KIFC3 FAM25A CARD9 IFI27 ZNF135 CD68 H4C6 NPIPA1 DHRS7 MRPL4 C1QC ARFGEF1 SRGN NECAP2 SLAIN2 HLA-DMA PTP4A3 FOXD4L1 NDUFA3 CFD C1QB BRF2 BRCA1 PLEKHM1 NEMF DCUN1D3 UBE2O PIK3AP1 GPX3 CHI3L2 RCBTB1 TFPT NEIL2 PRRT2 TTYH3 COL6A2 ARHGAP9 RBMS1 ID1 TOP2A KLHL42 OLR1 SPECC1 CNN2 CEBPZOS NRP2 VWA1 SLC25A10 CTC1 POLD3 CHCHD2 TXNDC15 RUNX2 DENND4B CCNG2 OSBPL1A H3C12 SCLY SIGLEC1 UQCRQ OTUD5 URB2 GFOD1 ARTN CGRRF1 PDCD1 PRKCB FAM20C BNIP3L CAPN15 HCLS1 ABI3BP PHTF2 PHACTR1 LAMTOR3 ZNF623 CCN1 MOB3A FARP2 PPFIA1 EHD2 LRRC37B ANKRD30BL EXOSC8 MCUB SPHK1 COL4A2 KLRB1 SNX29 SDCBP UBE2E2 SEC23B PLTP SEL1L3 SLC35A2 VXN SP110 EXOC3 RAB29 FNBP1 EPHX2 GRK2 SLC12A7 KCNH2 EPHA2 ABHD18 RFLNB NFKBIB PA2G4 IRF1 CENPL UBE2F OTUD6B LSM1 BACE1 ADAMTS2 CCL19 BARD1 HSD3B7 INTS12 CSKMT BET1L UNC5B EPAS1 LSP1 GNA12 SAFB2 SLC49A3 SUGP2 NUDT5 NUDT18 AP1AR CCDC82 GLYCTK RAB32 C14orf119 SERPINB6

Column: crc-26-0326_supplementary_table_s7_suppst7.xlsx-Supplementary_Table_S7-Unnamed_3
Genes (130): RNF135 IMPDH1 PTPN6 HDLBP POLL PSMD6 PTGES3 TMEM11 CXCL16 DPP7 RBSN CD4 SEPTIN2 YOD1 WDR13 CTSL CHMP2A USP6NL MACC1 HSPE1 PLP2 SART1 PES1 LMO4 CHPF CTCF POLR2F AKAP8L SPDYE5 ANKRD17 SCYL2 ARMCX1 FNBP1 ARHGAP18 GNS BPTF NT5C3B TWF1 TRIM24 HLA-B TPP1 PKM EMP3 SPINT2 HSD3B7 VIM HCK R3HCC1L PPIF UBTD2 ATP6AP2 KIF20B PCYT1A HLA-A RTCA GLMP CPNE2 CRLS1 SLC25A37 MED30 MERTK PDXDC1 TRIM35 RASAL2 PAWR COL9A3 FCGRT SLC11A1 VEGFA KIF1A CWF19L1 ZFAND1 MED10 RCSD1 HOOK2 LYST DYRK3 ZC3HAV1L CNP RECQL5 WDR77 FOXD4L1 HNRNPA3 CD68 PRDX4 ESRP1 CANT1 SDC2 ATP5MF SRP14 ALOX5 ASH2L KBTBD6 KEAP1 SEC61G KCTD10 DIAPH3 ORAI1 KDM3B PRKAR1A FCER1G GZMA STAT1 OAZ1 PAK2 EIF4EBP1 JMJD6 LEPROTL1 PSME2 PNPO VASH2 PIGX IFI30 TMSB15A ADISSP HSP90AA1 TNRC18 CCDC50 SMURF1 TRAPPC9 FRMD6 FNBP1L AIFM2 UQCC3 ADAM8 MAN2B1 OSTC CGN C5orf15 ST3GAL4

Column: crc-26-0326_supplementary_table_s8_suppst8.xlsx-Supplementary_Table_S8-Unnamed_2
Genes (180): COMP NID1 LGALS1 TCTN1 RPS27A CCL14 ST6GAL1 COL4A1 PTHLH CD80 SPP1 ANXA1 C3 JAG2 CFH LAMA3 JAM3 HSPG2 SPN LAMA4 ICAM1 ARF1 HCST EFNA5 CXCL13 ITGB2 THBS2 LAMA5 COL5A1 DKK1 YWHAZ NAMPT LAMC2 FN1 COL6A1 HGF IFNA14 SLIT2 IRAK4 ADAM9 CXCL9 CCL21 CD40LG ADAM28 A2M TIMP2 HMGB1 TFPI LTBP1 HLA-B JAG1 TYROBP TGM2 CXCL11 PF4 MMP2 HLA-A GNAI2 IL6ST PLG FGF11 HLA-C TIMP1 BGN CD48 THBS1 LAMC1 PDGFB L1CAM EBI3 MMP9 PLAU LAMB2 DSC2 LCN2 FYN PLAT IL16 APP BSG ALOX5AP CD274 LAMB3 MMP7 PKM COL9A2 TNF CD58 CCL5 CD36 GDF2 HLA-F IFNA4 COL8A1 SERPINE2 TNFSF13 PLTP BTLA COL16A1 GAS6 COL1A1 CALM1 VEGFD COL5A2 CCL3 LTBP3 ANGPTL4 COL18A1 ICAM3 SEMA4D VCAN FGF2 CGN COL4A2 CSF1 CDH1 SELE MMP12 S100B LTB ITGB3BP ABCA1 CALR PGF LY96 COL3A1 COL6A3 INHBB LYZ CCL19 APOC3 EDN1 LPL TNC TNFSF12 ITGAM APOE MFGE8 TF RGMA C1QB VIM B2M TGFB2 TGFB1 HLA-E PROS1 DCN SELPLG PTH2 VCAM1 SERPINE1 INHA UBB CXCL12 DSC3 F13A1 FGF13 LAMB1 AGRN IL18 FBN1 LAMA2 ANGPTL2 INHBA CD22 SERPING1 TCN2 ICAM2 LUM MDK VCL FYB1 COL7A1 COL6A2 CEACAM5 COL1A2 TLN1 APOD COL9A3

Column: crc-26-0326_supplementary_table_s8_suppst8.xlsx-Supplementary_Table_S8-Unnamed_3
Genes (134): CD81 ACVR1 ROBO1 KREMEN2 ITGB2 TRAF3 SDC1 CD2 EDNRB DSG2 ALOX5 TNFRSF14 KCNJ4 KLRK1 ITGB7 SDC2 TLR1 ITGA3 ICAM1 ACVR2A IL6R AGER VIPR1 F11R NOTCH3 PDCD1 APP FGFR1 CD4 CD80 IFITM1 ITGB5 ITGB1 CD247 FGFR4 ITGAM MYLK AXL IL27RA TGFBR3 CHRM3 CD44 DSG1 NOTCH2 ITGA10 NGFR NOTCH4 PDGFRB ITGA11 HLA-F FGFR3 CAV1 EPHB1 EDNRA ITGAV ITGA9 PTH1R CD47 CXCR3 ACVRL1 CTLA4 TYRO3 MET IL2RG FLT1 ADCY7 TLR4 GRIN2C IFNAR1 ITGA5 SELE ITGB6 KLRC2 ACKR2 SPN CD40 ITGA6 ITGB4 LRP5 PLAUR PTPRC CD79A ITGAL TNFRSF1B IL1R1 ITGA1 ITGAX CEACAM1 CD63 RXRA IL6ST MAG NCSTN NEO1 TNFRSF21 LEPR SELL DDR2 MERTK KIR3DL1 FPR3 EPHB6 CD3D KDR LRP2 C5AR1 TNFRSF25 CXCR4 LRP1 INSR SMAD3 CD22 TIE1 EGFR ITGA4 ENG CCR7 CCR1 CD151 CSF1R GPC1 ITGA2 ERBB3 TGFBR2 IL11RA ABCA1 TLR6 TMEM67 ACVR1B PTPRF C3AR1 CSF2RA TYROBP IL18BP
